Paper: PMC5490191 (part 2 of 2)
Gene lists read by software from the paper's tables and supplementary files (Rummagene). Names were converted to human gene symbols, whatever the organism studied; row order is not kept.

Column: ncomms15908-s2.xlsx-genes-Unnamed_13
Caption: Supplementary Data 1
Genes (2141): RBM5, SNX13, TFAP2A, ARHGEF5, PRXL2B, HINT1, LDAF1, SSNA1, STAU2, YWHAH, SMCO4, TMED3, PARD3, SRSF6, HOMER1, PNKP, RBM15B, NEO1, EPC1, CAND1, TDRD3, ENO3, NR2C2, ERC1, PHIP, SHTN1, RPS12, CCDC18, SMIM15, SNX25, MTMR12, UBE2D2, ALOX5, SAMD4B, CNOT2, KLHL21, PTPN11, CEBPB, ADIRF, OSGIN2, GPRC5A, HECTD1, ITGA3, KBTBD2, HNRNPC, ESCO1, RPL38, TOR1A, USP12, LRPAP1, BTG2, SPRY1, NME4, PRXL2C, PTPN21, TAF4, LMNA, PLEKHH1, PHYKPL, PWWP2B, SIRT3, RAVER2, RPS6KA3, PRELID1, CLTB, SEC62, SYPL1, OLA1, RHOV, SPATS2L, REEP5, KANSL2, GADD45G, HDAC10, KIF5B, MAP4K5, MTURN, SFPQ, DNAJB5, SBF2, DNAJA1, ZNF593, TBC1D8, NSFL1C, RBM12, LPP, FAM120A, H2AB3, SLC25A23, MOB2, DOCK9, ATXN2L, ANAPC2, ETV6, NFE2L2, USP42, NCBP1, EED, TBCCD1, WDR81, SRSF1, DPP7, ARID1A, IL20RA, P3H3, ZFAND5, PILRB, SGPP2, HSD17B1, PLK3, TAP2, ARF1, TRNT1, BLVRB, AK4, DDX17, SHC2, DBNDD2, IER5, LNX2, SECTM1, RBMX, FOXO1, RANBP9, KLHL11, MEF2B, SLC11A2, DEK, LIMCH1, TSTD2, TMEM256, BMP2K, DIP2B, SCX, YPEL5, EXT1, PEBP1, HNRNPDL, CLSTN1, BFAR, MAPK8, SOCS5, INPPL1, CTCF, SENP6, HDAC4, C1orf122, MARCKS, DUSP16, IPO11, SCARF1, RPS16, SUMO3, ISCA2, SNX33, TFPT, FOXO3, TNIP1, CYB5D2, TNPO1, DHPS, PMAIP1, ZNF202, GRSF1, NDUFV1, GNA13, KDM7A, MARCHF9, CDKN1A, KIAA0232, MTMR3, IBA57, RBBP6, KLHL36, ETF1, TMEM165, RNF149, PNRC2, UBE2K, FBXO34, ING2, FYTTD1, BCL3, UBE2D1, TRIM24, GADD45B, HNRNPD, SMAGP, ACOX1, ZNF267, TRIM44, LGR4, SRSF10, RPS7, MGAT1, NIPBL, RPL36AL, CASKIN2, CDCP1, SMIM22, REST, FUT4, WASL, CLCC1, PRKRA, KDM5B, CUL3, FEM1B, FAM3A, IFNGR1, TNFRSF1B, PEX11G, HNRNPH2, DENND5A, SMIM19, RPS27, MAP3K5, SPATA17, SPIDR, SLC35A3, SYNCRIP, INTS6, SIK3, ERO1A, PLPBP, RNF187, CCDC92, KIAA0513, RAPH1, MIOS, EPS8L2, CD24, E2F4, ADAMTSL4, MTHFD2, DNAH3, CDR2, CAMK2D, CRIM1, ATXN7L2, PHF11, IFIT5, VCP, PMEPA1, GNL1, G3BP1, SRCAP, NFYC, GGA1, SLC41A1, NOXA1, CCDC183, RNF115, DARS1, ZFP36L1, RHOQ, ZSWIM7, CD44, WDR54, ERF, CCNG1, EMC6, MAGI1, EFR3A, ISG20, IFNAR2, RBM14-RBM4, EDF1, CEP170B, TXNDC16, PHC2, EIF5A, MATR3, RIC8A, MAP2K7, YWHAZ, CX3CL1, PPP1R15A, NPC1, BMI1, RAC1, STRN3, ZNF814, KRI1, EIF3J, MSL1, CARD10, COX20, GPN2, HNRNPL, DUS1L, PPA1, GUK1, SRD5A1, EIF4G2, KHNYN, ZBTB25, HSF1, POLR3C, TUFT1, CRHR1, DCUN1D3, PRRT2, YWHAQ, SAFB, FAM133B, GMPS, IL6ST, JUNB, LMTK2, ZC3H7A, CINP, JAZF1, STK24, ZBTB48, CACYBP, SLC7A1, HNRNPA3, MROH8, LRATD2, VAMP1, SSU72, ERBIN, UQCRFS1, TRIB2, ZBTB21, YTHDC1, ATP8B1, VPS37B, ZDHHC3, GRWD1, RPS15, AKAP17A, RHOU, HMGB1, USP46, RALGAPA1, HLA-C, TEAD1, BZW2, RALY, SCYL2, KXD1, RPL5, UCHL5, CHST15, PYCR2, TMEM185B, AP1G1, ZBTB1, PRKCH, HDLBP, CRABP2, ZDHHC6, PTGES3L-AARSD1, MFSD11, IFT54, TLK1, SEPTIN5, SOS2, TLCD5, ZMYM5, NUTF2, MGAT2, MPPE1, CD63, CELSR1, CREM, TEAD4, SPART, LEMD2, STXBP5, UQCC4, HP1BP3, SMPD4, LIPT1, LRRC41, RNF34, BCLAF1, SLC4A7, PPP1R13B, WAC, RAB3IP, PTGES3L, MKLN1, ZBTB10, TPCN1, MARCHF7, RNF103, NUP153, PIGW, GLUD1, MZT2A, PAK1, CDC42BPB, DNAJC16, EPS8L1, OVOL1, CUEDC1, GNPTG, RHBDD1, COIL, MCM7, OSBPL2, PPA2, ZNF143, WBP2, ARHGEF7, OSBPL9, ASH1L, SREBF1, NUFIP2, ENOPH1, CALM1, HSF2, BAIAP2L1, DHX30, WDR83, RREB1, ETV3, HNRNPU, ARIH1, HNRNPUL1, RCC2, TRIM56, SMURF2, POLR3E, TALDO1, FLNB, NR4A1, JHY, ZFHX2, SRXN1, TUBB, EZH2, IRS1, CDK9, CFB, TREX1, SOCS3, ZNRF2, MEX3C, DDX39B, CCNY, ADCY6, MB21D2, PAFAH1B1, ATL1, YRDC, BRD9, TUBB2A, RHEB, CD2AP, EZR, MOV10, USP10, HPN, ARFGEF2, AGO2, GLTPD2, KANSL1L, RNF152, SLC35F5, PPP4R2, P4HA2, PSMB8, CDKN2AIP, LRSAM1, PACSIN2, LPGAT1, NIPSNAP2, CDH1, TCP11L2, GALE, MIEF2, NPB, CREBBP, EFNB1, FBXW4, HMGN1, ESRRA, TPI1, GAMT, SLC25A33, CDV3, LRP6, ZNF592, RNF145, ARSD, RPL22L1, TRIP13, ZNF787, PPFIA1, SH2D4B, PPIC, PHLDA3, U2AF2, TP53BP2, DNAJA4, PXDC1, MNMIP1, TUBB4B, KIF1B, TNFAIP2, ATRX, SMAD1, NTN4, PDHA1, CPEB2, ZBTB2, RORA, CTTN, ANKRD42, ATG4D, CCDC122, RPS6KA1, ANKRD52, CCDC86, PRRG4, CALM2, LIG1, EBNA1BP2, LMF1, AMMECR1L, EEIG1, THEMIS2, ETS2, TMEM123, ZCCHC2, FAM168B, MSANTD3, TSPYL1, CHMP4A, RICTOR, MLPH, ZBTB42, EPCAM, VAPA, EP300, RPL15, JAK1, STAG2, RPL31, PJVK, LARP4B, TJAP1, SOWAHC, UTS2B, ABI1, THRB, PIK3R3, GSE1, EIF3A, RUFY2, KMT2C, ARFGEF3, TGIF2, PTPRG, BCL7A, SCYL1, FZD3, GOLGA4, LRBA, IL36R, SDC4, LRP11, EMC8, TP53INP1, ARL5B, UBR5, TKFC, GNA15, SSR2, MAT2A, KMT2E, LRRC58, KDELR2, PDP1, IGF1R, RPL14, B3GNT2, RTN4, XPO1, ANK3, FNBP1, SCAMP1, CCDC71L, CAMSAP2, SIN3A, ZCCHC14, ARHGAP27, DSTYK, ZBTB7A, TTC9, RBM39, XPC, SHROOM1, U2AF1, PLEKHA5, NELFE, AKIRIN2, DENND2D, PGM1, RPL35, YTHDC2, YY1, BMPR1A, POGZ, SNAPC2, MAPKAPK2, ELF3, SPEN, ZFP36L2, SH3BGRL3, GPI, GALNT3, LIG3, ADSS1, MAPRE1, UPF1, STRIP1, HNRNPK, SLC66A3, RPS3, CHPT1, LTBR, CLIP1, ATP5PB, LACC1, AP5B1, TLCD3A, KDM4B, ARFIP1, TTC21A, CCDC51, RHOB, NCOA5, UGGT2, ITPKC, SETBP1, DNAJC14, TMEM184B, SMCHD1, RABEP1, NHERF1, RAB32, INPP5K, WDR91, H3-5, TRIM39, GALK2, TNF, TDP2, TPBG, GTF2I, NAMPT, ZNF664, UBE2J1, DNAJB11, SMAD2, NPAS3, SERTAD4, BTG1, GOLM1, ACTL10, FAM229A, MLF1, UBE2D3, UBE2N, SPTAN1, GRB10, SOCS2, PTPN1, PTPMT1, NFKBIE, ZNF276, CCDC17, TAGLN2, ZNF32, FRS2, PSMB10, TSC22D2, YAP1, ATRAID, YTHDF3, FZR1, ZNF513, LRTOMT, SLTM, PDLIM5, LNP1, SRPK1, DSC2, AKIRIN1, ATOX1, RAPGEFL1, JMY, GPD2, DDIAS, HSPA8, KPNA3, SLFN5, DPY19L3, HERC4, ARMH3, RALA, BLCAP, PGLS, PPP1R9B, IL6R, TMEM223, NXT1, MFHAS1, MAP7D1, TNS2, TMEM187, PALLD, NINJ1, TGOLN2, NR2F6, PRPSAP2, SOD1, SLCO3A1, SS18L1, ZNF710, ACY1, MID2, PPDPF, SLC9A1, SOS1, SESN1, UBL3, CASP7, RASSF10, CAMSAP1, AMPD2, TRIB1, DYRK1A, MGRN1, SLC35A4, STT3B, ANXA2, HBEGF, OMP, IPMK, SLK, NAA60, RALGPS1, FAM91A1, RHPN2, STRN4, KCNK1, HROB, CCSER1, DNAJC1, MCRIP1, ZG16B, BLOC1S6, ZNF232, OSBP, CHPF2, SVIL, MRPS6, CAP1, NFIL3, OXR1, CDC42EP4, NFIC, KCND3, GPCPD1, RBM14, ARFGAP3, CRK, PDF, PABPC4, ZC3H11A, PLEKHF1, CCDC93, EIF4E3, CHD4, NSD1, PLEKHA1, ABCC1, RPS6KA2, PSMC3IP, ZNF451, PDIA6, NR3C1, FAM107B, ZBTB4, BID, BCL2, C1orf21, TMEM102, HOOK1, RFX1, MAMLD1, BAHD1, LCAT, RPL17-C18orf32, RAB12, SESTD1, MAP3K1, PNPLA6, GPATCH2, FBXW5, CCNL1, MCL1, IRF2BP2, RNF138, TMEM217, MED13L, CYP27A1, TTC19, SOCS6, TSGA10, TRAPPC10, CUL1, BRD10, WWC1, N4BP2L1, LENG8, WWP1, RAB43, DHRS11, TMEM120A, ANKRD24, ILF2, HSPBAP1, RWDD2A, MAN2A1, MFSD2A, JOSD1, EML3, SMAP2, RBM8A, RALGPS2, CDK19, UTP4, VEZF1, AFF1, SAP30, ICAM1, FAM219A, DRC10, TMEM268, ZNF136, TGIF2-RAB5IF, TC2N, C1orf56, RPL37A, ADORA2A, PLXNB1, ITGB8, HIVEP2, ACTR3, TRIM27, RASAL2, SMPD2, GPX3, BLTP2, ZBTB12, PPP6R1, SETD7, TRAPPC3, RPL8, R3HDM4, KCMF1, METRN, SEMA4C, CCNC, TACSTD2, PRCP, OTOF, ZSCAN18, NUCKS1, NCBP3, EGLN2, SHROOM2, PTPN14, EEF1A1, MAP3K20, RNF114, DCTD, CTDP1, RAB21, C6orf132, PGRMC2, RUBCN, MACROH2A1, CIRBP, RPL10A, RPL12, ZNF264, TSPYL5, GSN, UBE2Q1, ARF6, DDIT3, YJEFN3, ZNF639, CASC3, CEP126, ZHX2, ZNF316, DDX6, RPP38, N4BP2, SUMO2, ASPH, CXCL16, HNRNPH3, PFDN4, STAG1, PUF60, CAPN2, OTUD4, CDYL, CKAP4, MYEF2, GABARAPL1, KIF27, SELENOT, UBE2E1, BIRC2, WDR77, RGPD2, MCM9, ARID1B, RAB7A, SGMS2, RNF7, HOOK3, CDK4, ADIPOR1, CENPB, BTBD6, GLUL, CDR2L, ING1, STX1A, PLEKHG2, CD276, ZNF282, RTCA, TNFRSF10B, ARHGAP5, GPR162, SLC22A4, RPLP0, PPP1R27, SMYD2, NOP58, HPS1, SPHK2, EIF4A2, RALGDS, SYNJ2, PBX3, KCNK7, HERPUD2, STEAP3, BOP1, PRKACA, CFAP263, MRPL33, DSE, PPP1R12A, ZC3H6, BTF3, METTL21A, ROM1, ALKBH5, RAB11FIP5, FLII, TOB1, AKAP11, YTHDF1, TNKS2, SLC75A1, PPP2R2A, HCFC1, CNOT12, OGDH, DCUN1D1, MYO1E, PTPN12, METTL25B, BRD2, FKRP, PSMA6, RAI1, ANXA11, KMT2A, TAF1B, SKIL, ICA1, SCAF8, SWAP70, ZNRF1, UPK3B, OCLN, SRC, WDR45B, CCN1, ACOT13, EEF1D, FRMD6, SMAD4, ELK3, CLK2, SHLD2, INSIG1, RPL4, TMEM234, SEC23A, DCTN6, SNAP47, BRI3, RILPL1, NLRX1, PDE6D, ITGB1, CCDC157, AP2B1, RPS6KA4, SIVA1, TRIM65, TRIM47, TNKS, CD58, ZNF768, GSTZ1, SNX9, CRACR2A, SMTN, LGALSL, TBC1D16, GPR137C, MAP7, TUBA1C, SLC39A1, CBFA2T2, AGAP3, TPM4, SP3, SEPHS1, SLC43A2, HIPK2, HMGN2, SNAP29, SLC3A2, TMEM33, DENND3, MYO10, CHTF8, PPP4R1, DAZAP2, MEMO1, HMGA1, MYO5B, SLC20A2, MZT2B, SYVN1, ZNF496, SETD5, CSDE1, CCNDBP1, MORN1, PHF13, PODNL1, TACC1, ST20-MTHFS, ARID5A, UBE2Q2, AZIN1, SLC25A5, KLF7, PCGF5, SERP1, BBC3, BRAF, CSF1, SEPTIN10, SGSH, SLC15A4, KCNC4, SRSF3, ELL2, H1-10, ZNF70, USP32, WWTR1, KHSRP, PPP2CB, STK11, CAPZB, RLF, CCDC186, MTHFD2L, SMARCA2, DEPP1, JUP, NRBP1, PER3, PLEKHA7, PTBP3, TAX1BP3, PPP1R3F, ACADVL, RBCK1, PSMD13, USP25, ENAH, GTF3C4, BCL2L11, RPL18, GCH1, CCNI, CNPPD1, BCOR, RGPD8, ANKRD16, MAPK6, FAM171A1, SPTBN2, LRRC49, SH3GLB1, KLC1, UGCG, PSME4, DNAJC30, AKT1S1, SLC49A4, DIDO1, TNIP2, RNF11, BFSP1, ARHGAP12, SEPTIN9, CYFIP1, BAIAP2, DUSP4, SNX30, TTC3, TLNRD1, ATXN7, CHMP4B, CBLN3, ADGRA3, B2M, CALCOCO2, IFRD1, TEN1, SLC25A24, KIF13B, RAD23B, LRCH1, PRLR, ZMYM2, SPTBN4, MXD1, TSR3, PHF2, DENND11, TMEM214, RCN2, ZNF564, RNF19B, SOD2, KCTD3, REPS1, SELENOS, SKI, NPAS2, MIF, URGCP-MRPS24, ERO1B, SLC20A1, CHKA, AP3B1, EIF2A, ENSA, FBXO2, RBM17, SRF, CEP43, FHIP2A, PFN1, NR1D2, ESYT2, UBE2E3, EPC2, PPTC7, SERBP1, FOXJ2, H2AB1, TMEM51, CLIP4, SURF4, PDE8A, ZNF440, BCL9L, TEAD3, CLIC3, CCAR2, BRD7, RASGEF1B, DNAJB2, AFF4, HK1, SPSB1, PPP1CC, SNRPB, IFT57, EXT2, PCBP1, ACTG1, TMED4, DGCR2, WAPL, IST1, RPL17, PTPRJ, APH1A, DNAJB12, CBX4, ZSWIM4, CTSD, FRAT2, XPO7, UVRAG, TJP3, CCDC74B, ACVR2B, CNNM2, GLA, LENG9, EIF4EBP3, SLURP1, PCID2, ANKRD37, IQGAP1, ATP2A2, SMOX, ZSCAN1, COQ8B, SYT7, NACC2, MTMR1, LGALS3, CORO2A, HERC6, SH2B3, ZNF248, APEH, FBXW11, ANGPTL5, ZC3H12A, COA5, EVA1C, ARHGEF10L, ZNF503, ARHGAP26, SH3RF1, KLF2, AP4S1, ARID2, TBC1D22B, CLIC6, KCTD14, UBALD2, POLR1D, ITPR3, SERGEF, NAXD, RAB24, ADNP, NUP50, AGAP1, PFKP, MIB2, RBM47, TMEM222, FAM76B, BCL6, SYNE2, GNG12, RMI1, TSSK3, TAB2, ZBTB22, ARRDC2, SOX9, C2orf69, OGFRL1, MBOAT2, SLC12A7, CYSTM1, QSER1, LRIG1, TMA7, PPRC1, KDM2A, NDRG1, SLC9A7, SAFB2, STAT3, RPL29, FAHD2B, PRR3, TENT4A, CEBPG, DDX20, COA7, SEPTIN11, KRT8, IP6K1, C6orf62, EIF4E, MIF4GD, TNPO2, GGNBP2, PLEKHA4, SERINC2, BAMBI, BSG, ATL2, GRTP1, PGAM2, ENTPD4, ZMYND15, PEX5, DLG1, CENPM, ALS2CL, SRRM1, ADPRS, PIGP, MRPL55, WDR83OS, HDHD3, DSTN, RBL2, GABBR1, POLG, ILF3, GTF2IRD1, BMF, DEGS1, ORMDL3, DYNC1H1, B3GNT7, RMP64, RAP1A, PCDHGC5, COG3, TTC9B, KCNC3, HMGB3, ARL8A, ZNF518B, NR4A2, SIX4, IDH2, H2AB2, SLC38A1, PROM2, CREB1, VPS9D1, SKP1, SLC26A11, REL, TBC1D23, MCRS1, SUB1, YBX3, UAP1, H3-3B, FAM3C, PNPLA8, SLC35E1, C2CD2L, IL13RA1, DDR1, ZNF799, DDIT4, OBSCN, DONSON, TOB2, KLF13, UBAP1, CISD1, OTUD5, WWC2, RRBP1, CKS2, SSH1, C5orf15, SRRM2, RASSF8, TAX1BP1, ZZEF1, FNDC3A, KMT5B, CLDN3, TAOK1, MAN1A2, BET1L, RETREG2, ACSF3, VAMP4, YAF2, ZDHHC2, RPN1, H2AJ, EFS, EIF1, ATP1B1, ARHGEF18, EDEM1, RAB11FIP2, PPP1R3B, RNF39, H6PD, PCBP4, HIPK1, IPO7, CSRNP1, PER2, BCL10, PGM3, FBXL14, PCGF3, FBXO4, SIK1, SNX19, ZNF33A, WNK4, MLF2, PDS5A, FBXO44, ZNF746, TUBGCP5, RASSF5, SLC66A2, WIPI1, IL32, ATF4, ASB6, FKBP2, SQSTM1, HIGD1A, FDX1, ATP5F1D, PTGES, TXN, APRT, RNMT, SINHCAF, DNAJB9, RRAS2, RAP2C, RTKN, ZBTB8A, RAB35, GABPB1, UBL5, PICALM, REPIN1, ZSWIM9, ATP6V0D1, SSR1, BNIP2, TLE3, CDC42EP1, MYL12B, UBA7, PLXNB2, VTCN1, ZNF783, SLC30A4, ARL6IP1, CASP3, MBP, KTN1, FOXP1, SYDE2, TERF2IP, POMT2, MALT1, MMGT1, THBS3, CLDN4, DOP1A, GORASP1, DNAI1, ANKRD33B, DDX31, VPS13A, TUSC1, CA12, ZMIZ2, SH2B1, PPP2R1B, SEC16A, EFHD2, RELB, PARVA, MCUR1, GLIS2, EXOSC7, PABPC1, TSPYL4, SPIN1, CLINT1, LSM3, MAP1LC3B, COX4I1, CRELD1, BACE2, PDGFC, MRPL12, C6orf120, FAM53C, SYCE2, PI4KA, PRIMPOL, WDR37, RER1, CDK13, DUSP14, NDUFB10, SLC34A3, TBXAS1, PCMTD1, DDX5, IL4R, CBX7, KLHL2, FAU, ST14, PIGT, NSMF, UBXN4, RAP1B, ESRP1, MXD4, VAMP2, LYSET, SF3B2, CFAP57, RPS13, ZNF704, FBXL17, ZFX, CITED4, WWP2, RASA2, DLG4, PRPF38B, SNAI1, LEKR1, ACTN4, SET, XRN2, NDUFB1, CDKN2A, RHBDD3, FRYL, RLIM, GATAD1, TFAP2C, THUMPD1, TOP1, NANOS1, KLF11, F11R, CUX1, STOX1, RPS21, EHD1, ZWILCH, TRIR, RNH1, HNRNPAB, CEP95, MSX2, LTB, ARHGDIA, CYP4V2, ABT1, KAT8, MPRIP, TCAF1, TIGD4, KPNA4, BAG6, RNF19A, ROCK2, DMTF1, CAMSAP3, FHIP1A, S100A6, SF3A1, ATMIN, TNK2, EWSR1, DUSP1, TMCC1, PLEKHG4, TMEM131L, VTI1A, WHAMM, EIF5, FKBP5, EIF4H, BCR, OSGIN1, RELT, SBNO2, RUNDC1, CADM4, IL17RA, KLHL42, NCK2, SNX29, BAG1, ZBTB34, CBFB, EIF4A1, AHCYL1, NMRAL1, LNPEP, NDFIP1, WTAP, PANK3, CASD1, FBXW7, MGAT4A, ABHD5, CAMKK1, PTPRA, CFL2, CMIP, MAFF, ZNF3, TRA2B, YDJC, CDC42EP3, ARHGEF2, MAP3K8, USP24, TECPR2, ZKSCAN2, RNASEH2C, H3C15, VPS4B, MOCOS, HNRNPF, RNF146, SIAH2, PPM1K, FNBP1L, DCAF15, EIF3B, XYLT1, SMAD3, KLF4, XBP1, LARP6, SNTB2, UFC1, GTF2IRD2B, TMTC2, DENND1A, SNRK, C9orf72, ZNF711, AGPAT3, ALDOA, TMSB10, CORO1B, RANBP1, HPRT1, NCOA2, PBLD, PPP3R1, F2RL1, HERC5, DYNLT4, YES1, LSM14A, PROSER2, CSNK1D, MLLT6, TADA1, PAIP1, NACA, PRSS22, HID1, PKN2, LUC7L2, ITPR1, KGD4, ANXA7, ARFGEF1, DDAH2, CHPF, SOCS1, MIER1, RPS23, ITPRID2, TNRC6B, NXF1, POGK, USP7, DAP, RIMKLB, NEIL1, ARF4, BTG3, SIAH1, HECA, AMD1, PPP4R3A, LYRM1, PPIA, EIF4EBP2, KEAP1, BEX4, SS18, CHSY1, PHLDB2, PEX7, EFCC1, LDLRAD3, FBXO31, MSL2, ST7, KLF5, PCDH1, FBLIM1, APOM, TP53INP2, TBCA, H3C14, PCBP2, ZSWIM6, WDR27, HSPA12A, GRAMD1A, C1RL, ERRFI1, NUMA1, RPS4X, CNOT11, MACROH2A2, SCMH1, FOSL2, LAMC1, TERF2, GNAS, CFLAR, FSTL1, TAF10, LIFR, GNG10, FTH1, TIMM10B, PRPF31, ENO1, REEP3, CNN3, WEE1, MEPCE, B4GALT4, RANBP3, PPIL6, AIG1, LBX2, DOT1L, SULF2, PCNX1, PIEZO1, HIPK3, INSR, AP4M1, SARAF, ECPAS, APBB3, GTF3C5, RPGR, RNF212, TAPT1, RNF170, NFATC1, URGCP, RAC3, FBXO32, PPP1R15B, LARP1B, TBC1D14, INKA2, HNRNPH1, PRR12, MTCL2, MICOS10-NBL1, SF1, UBE2Z, AMOTL2, ZNF827, NOP53, MAP2K4, PDXK, CHMP5, LAPTM4B, CBX5, BPTF, SHISA8, SCAF11, MTX1, ADO, MYO19, SEC22A, HELZ2, CANX, SLC25A39, RB1CC1, FBH1, STX6, MAGI3, RBBP7, SERPINB6, DENND4A, SSH3, PSKH1, EHD2, PIANP, POLDIP3, TMEM198, GAPDH, LARGE2, MAN1B1, PATL1, TMEM63B, GRHL1, FOS, THAP5, SFT2D3, TMEM134, ABR, PRR22, FAT1, CLN8, MRPS17, EIF4G3, USP22, UNC50, DLST, PTP4A1, DNAJC21, IRF1, RCAN3, MYO15A, TMED5, HAPSTR1, COL20A1, STKLD1, FOXP4, HSP90AA1, PTPRK, NDEL1, IFRD2, ANKRD12, BTBD19, UBE2R2, ZC3H12C, MAP3K6, BAZ1A, GABARAPL2, SOX12, GMPPB, TAF15, PDLIM1, AFDN, CPSF2, WDR90, SEMA3F, PBRM1, AHDC1, CHMP1B, RARG, CACUL1, SHC1, SORBS3, CCDC40, FLOT2, DNAJC3, EBF4, HSPG2, NKIRAS1, BCL7B, POLE4, DICER1, PIP4K2B, BCL2L2-PABPN1, YPEL2, PLPP5, SERTAD2, CTNNB1, ANXA6, LACTB, VEGFA, BCL2L2, PTGR3, ZFAND1, YOD1, CLN5, EXD3, APP, CENPT, ZNF460, MIMS1, SERTAD1, TM9SF3, DUSP28, MRPS24, SLC5A3, BRPF3, GPX1, ZNF706, MEAK7, FHL2, CUL4A, DDB1, POFUT2, GTF2IRD2, JUND, PPP2R5A, CEP350, MOAP1, HERPUD1, BAZ2B, CBL, TMC5, DRC8, CDK16, DUSP3, MRPS25, GOLPH3, RO60, IPO4, PHF20L1, KRCC1, HDAC11, ARGLU1, KRT19, BACH1, CABLES1, MAP1LC3A, TNXB, SETD2, PATJ, DLC1, TRPC4AP, SC5D, SRSF7, ASXL1, HLA-E, TSPYL2, LCLAT1, TTC39C, CADPS2, PUM2, EIF4G1, SKIC2, COPS2, TPPP3, MAP4K3, QKI, HMOX2, SLC39A10, PHF20, THOC7, PRSS8, RPS20, UBR4, LCOR, NEBL, CPNE1, ATF3, NAP1L1, MOB3B, ISG20L2, MAPK9, SLC44A1, CLMN, PHF1, ADRA2B, MOB3C, TBC1D9, SCNN1A, TGIF1, FOXN2, SLC71A1, PVRIG, DSP, PSMA7, NOLC1, SOWAHB, MRPL14, SIRT6, RAB1A, NPC2, ERN1, ELOC, CRTC3, ARID3A, RIOK3, ACTN1, TOMM70, MED13, RBPMS, INTS14, TRPS1, MTMR6, MYADM, ELAVL1, CTNNA1, TMEM106B, SELENON, PARP14, PKIB, JMJD4, CLK1, LONRF1, ID3, ZNF784, BACC1, EIF3I, HBP1, ANP32B, MOK, SH3BP1, GDPD3, SLC1A4, MAGOH, UTP3, BCL2L13, ADSS2, SEMA4B, HECTD2, ZFYVE27, CD9, TPM1, IRX5, MYDGF, UBE3A, SPCS3, HNRNPM, ZNF148, CARS1, USP9X, BICRA, KISS1R, PAGR1, YPEL3, PRPF8, GIGYF1, NUCLEOLIN, CD81, LDLR, PEF1, S100A14, FAM241B, SLC25A25, LRP3, PAN3, RABGEF1, RPL3, MECP2, PDIA3, CCDC149, ERICH6, SRSF5, CLDN23, CHST14, RPL22, ZNF263, PLPP6, C15orf62, MCCC2, NPM1, OAT, RABEP2, RPL30, ATXN10, LITAF, NFKB1, PHLDA2, KARS1, C1orf198, TMEM208, HGSNAT, NFKBIA, GNAQ, P2RY2, MFSD6, DHRS12, ATP1A1, HMGCS1, PRNP, ILKAP, FNDC3B, GNL3, ZNF274, USP3, NHSL3, PTPRH, RBM33, DEPDC4, PITHD1, PLEKHG6, SIK2, TPT1, WDR26, CA11, C1GALT1, MSI1, CYP27B1, NFKBIZ, TFG, ITSN2, SMARCA4, ZNF57, ADK, ELOVL1, PLCD1, CDK12, NR1H2
